Paper: PMC12000405
Source: Rummagene, which extracts columns of genes from supplementary tables. Genes are given as human symbols even where the study used another organism, and not in the table's order.

Column: 43856_2025_842_MOESM2_ESM.pdf-2-RELB
Genes (14): HSP90AA1, FOS, NFKBIA, TGFBR2, S100A8, TP53, CCL20, TBK1, RELA, MAPK12, MAPK14, VEGFA, TNFAIP3, S100A9

Column: 43856_2025_842_MOESM2_ESM.pdf-2-CX3CL1
Genes (16): BCL2L11, FOS, TNFAIP3, MAPK12, BCL2, RELA, TNFSF14, BAX, FADD, NFKBIA, TNFRSF18, MMP14, SELE, BCL2L1, VCAM1, MAPK14

Column: 43856_2025_842_MOESM2_ESM.pdf-2-DCAF12
Genes (16): HMGB1, PTPRO, PLK2, FADD, FGD2, PSMB9, BMP4, FOS, GZMB, PSMB8, ACTA2, NFKBIA, RELA, ADAMTS1, TP53, PRF1

Column: 43856_2025_842_MOESM2_ESM.pdf-2-CD276
Genes (17): EMP3, HLA-DMB, HLA-DQB1, HLA-C, CD40LG, HLA-DPB1, COL4A5, COL4A1, HLA-B, COL13A1, CDH13, HLA-DPA1, CD34, HLA-A, HLA-DRA, CD44, COL3A1

Column: 43856_2025_842_MOESM2_ESM.pdf-2-HLA-F
Genes (16): PDCD1, PSEN1, TIMP1, SELE, ITGAX, HLA-G, SERPINE1, ICOSLG, TM4SF1, MMP14, VCAN, VCAM1, KRT8, ALOX15, B3GAT1, THBS1

Column: 43856_2025_842_MOESM2_ESM.pdf-2-CHCHD10
Genes (17): LAP3, HSP90AA1, IMPDH2, PIK3CG, IMPDH1, RPL19, LRP2, HDAC3, PLA1A, PSMB8, INPP5D, FABP1, PSMB9, HYAL2, DDX50, GNG11, HPRT1

Column: 43856_2025_842_MOESM2_ESM.pdf-2-Unnamed_0
Genes (12): MRC1, HLA-C, HLA-F, HLA-A, HLA-G, HLA-B, B2M, TAP1, PSMB9, HLA-E, PSMB8, SOCS1
